Paper: PMC10600150
Gene lists read by software from the paper's tables and supplementary files (Rummagene). Names were converted to human gene symbols, whatever the organism studied; row order is not kept.

Column: 41467_2023_42276_MOESM5_ESM.xlsx-Upstream_regulator-Unnamed_0
Caption: rate (FDR) correction (pFDR-corrected < 0.10), we found the up-regulation of ubiquitin specific peptidase 5**3**  Supplementary Data 3
Genes (194): HERC2, CX3CR1, NCSTN, LARP1, ESR1, FLCN, E2F2, CCND1, RXRA, TMPRSS4, ID3, ETV3, STIM1, FOXA2, TEAD1, IL3, OGA, ESRRA, TRAPPC1, MRTFA, SYVN1, EIF2AK3, MST1, CWH43, AR, SPINT2, MYCN, LEF1, PML, CLEC4A, STX3, IL10, HTT, MLXIPL, BRMS1, GON4L, QKI, CREB3L2, KCNJ9, ATP5IF1, HRAS, CDC25A, PRKAG3, APH1A, KDM3B, BRD4, PSEN1, VCP, CACNB2, CSF1, PTEN, FOXF1, ATN1, GPR174, CSF3, DUSP1, SENP1, HOOK3, MYBL2, KIF21A, CSF1R, PTP4A1, MMP3, DNAJC24, CPT1B, MCL1, PDX1, KLF6, MNX1, RNASEH2A, TGFB1, PIK3R5, RET, CST5, CNBP, NFKB2, ETS1, NPC1, USP1, LDB1, RICTOR, CIITA, TNFSF13B, KLF3, DNMT3A, TCF4, IL34, UFD1, SIRT1, CD247, UCHL1, MAPT, MYD88, HNF4A, ALKBH5, NFKB1, RBM20, GRN, RXRB, PTGER4, BDNF, KCNJ2, TRAP1, IL4, ID2, IFNG, HDLBP, MYC, UBQLN2, APP, NFE2L2, ANGPT2, PRL, SETBP1, CALCA, STK3, KRAS, ERBB2, B3GALT1, PRDM5, PSENEN, NFATC2, HES5, SOX7, LMO2, GNAS, ETS2, PTGES3, MKNK1, RASSF1, BMP10, BLOC1S6, PPP1CA, NRIP1, CCL20, HYAL1, MAPK14, BRD2, DTX1, BARX1, CLOCK, TLE3, SORL1, DLL4, TNF, SAMD4B, APOE, EGR2, HSF2, MLH1, IL2, TP53, ASTN2, PGF, LONP1, NOSTRIN, MAP4K4, INSR, HIC1, REEP5, HIVEP1, ZBTB10, SERPINE1, SLC22A5, PIK3R6, SETD2, TP73, OVGP1, SMARCA4, IRF7, FOXM1, KAT5, DPH2, FAS, IRF6, PTPRR, NUP133, TNFSF11, NPLOC4, SERTAD2, SOX10, CPB1, ZC3H12A, ERG, TCF7L2, CLPP, ARID1A, RBL2, SLC15A4, ESR2, NGLY1, FBXW7, NUP155, HOXA9

Column: 41467_2023_42276_MOESM5_ESM.xlsx-Master_regulator-Unnamed_0
Caption: rate (FDR) correction (pFDR-corrected < 0.10), we found the up-regulation of ubiquitin specific peptidase 5**3**  Supplementary Data 3
Genes (60): RPL11, DNMT3A, CEBPA, IFI16, NOP53, DACH1, KCTD12, FOXJ1, CCDC6, APH1A, MUS81, YWHAH, G3BP1, CUL7, CHCHD4, NSD2, PLK1, SMYD2, PAXIP1, HEY1, RPS6KB1, CTDSP1, LEF1, STUB1, TRIM28, APLP2, TRIM29, TSC22D1, USP35, TFDP1, COL1A1, TRRAP, APEX1, BAIAP2, CYBB, TOPBP1, OXSR1, HUWE1, RPL23A, DNMT3B, HOXA2, SP100, ACTL6A, FBXL14, MAPKAPK5, WDR5, SOX2, TRIM31, FOXD1, TWIST1, ELL, NCOA4, SMARCD1, NPM1, ZEB1, KAT5, PFDN5, PARK7, ZMIZ1, ING1
